Paper: PMC11392650
Gene lists read by software from the paper's tables and supplementary files (Rummagene). Names were converted to human gene symbols, whatever the organism studied; row order is not kept.

Column: v1.xml-Table_1-Gene
Genes (25): ACTA2, B3GLCT, CDH2, COL4A1, CPAMD8, CYP1B1, FOXC1, FOXE3, GJA8, ITPR1, JAG1, KERA, LAMB2, LTBP2, MAB21L1, NOTCH2, PAX6, PIK3R1, PITX2, PITX3, PXDN, SLC4A11, TEK, THBS1, WDR37

Column: v1.xml-Table_2-Gene
Genes (26): ACTA2, AR, B3GLCT, CDH2, COL4A1, CPAMD8, CYP1B1, FOXC1, FOXE3, GJA8, ITPR1, JAG1, KERA, LAMB2, LTBP2, MAB21L1, NOTCH2, PAX6, PIK3R1, PITX2, PITX3, PXDN, SLC4A11, TEK, THBS1, WDR37
